Paper: PMC3287420
Source: Rummagene, which extracts columns of genes from supplementary tables. Genes are given as human symbols even where the study used another organism, and not in the table's order.

Column: NIHMS268846-supplement-5.xls-Hits-summary-LRRK2-IN-1_Hits_summary
Caption: Biosciences, San Diego, CA15. This analysis revealed that LRRK2-IN-1 possessed a selective profile (see **Supplementary Dataset**)
Genes (13): PLK1 NUAK1 LRRK2 MAPK7 DCLK2 MYLK TNK1 MKNK2 AURKA CHEK2 AURKB PLK4 DCLK1

Column: NIHMS268846-supplement-5.xls-Hits-summary-Unnamed_1
Caption: Biosciences, San Diego, CA15. This analysis revealed that LRRK2-IN-1 possessed a selective profile (see **Supplementary Dataset**)
Genes (11): TNK1 PLK1 MKNK2 PLK4 LRRK2 MYLK DCLK1 MAPK7 CHEK2 DCLK2 NUAK1

Column: NIHMS268846-supplement-5.xls-Ambit-profiling-Ambit_profiling_Results_are_presented_as_Ctrl_where_lower_numbers_indicate_stronger_binding
Caption: Biosciences, San Diego, CA15. This analysis revealed that LRRK2-IN-1 possessed a selective profile (see **Supplementary Dataset**)
Genes (344): CDK13 PHKG1 PIP4K2C TYRO3 CDC42BPB SLK ALK AKT3 MERTK PRKCH MAP2K6 PTK2 PRKG1 RIOK2 MATK FYN ROCK1 EPHB4 AURKC DDR2 PRKCD PAK3 CDK5 STK16 MAP3K6 PAK4 SRMS CSNK1G2 MAP3K4 COQ8A CAMK2D FGFR2 MAP3K15 TSSK1B PDGFRA TTK PIM3 NEK7 PKN2 CLK4 VRK2 CSNK1G3 MAPK1 CHUK ACVR1B PIK3CA BMPR2 PAK5 AXL PLK3 MAP3K20 MAP3K10 CDK7 EPHA7 TEC BMX PRKD1 MAPK15 SRPK3 CDK11B EPHA8 CSNK2A2 INSRR EPHA2 EGFR ULK2 IRAK1 MAP3K11 SRC GAK BRSK2 STK26 PHKG2 MELK FGR MAP2K4 PAK1 STK39 AURKB DCLK2 MAST1 MAPK10 MAP3K1 PIP4K2B DAPK3 ERBB3 PIP5K1C EPHB3 PRKCI TNK2 EPHA6 CAMKK2 PIM2 STK17A PRKD3 CAMK1D GRK7 KDR ITK KIT AKT1 NTRK3 HIPK4 TLK2 NTRK2 HIPK1 ROS1 ERBB4 CSK MUSK LCK TAOK3 DYRK2 GRK1 AURKA MYLK2 MTOR CHEK1 PAK2 PRKD2 BTK HIPK2 NEK11 STK11 ANKK1 CAMK2G CAMK1G MARK3 CSNK1E DYRK1A ACVR2B STK32A TIE1 AAK1 RIPK1 PRKX TAOK2 MAP4K3 EPHA1 PLK2 LIMK2 FER BLK ACVR1 SNRK ROCK2 TLK1 ACVR2A PLK1 CDK16 RPS6KB1 DCLK3 CSNK1A1L CSNK1D MYLK4 SGK3 IGF1R CLK1 MARK4 BRAF NEK3 MAP2K3 HCK NTRK1 PIK3CG MST1 INSR STK17B NIM1K BMPR1A CAMK1 TEK MARK2 DCLK1 SRPK2 MET MAP2K2 TBK1 MAP3K3 MAP2K7 HUNK CDKL1 STK32C MINK1 STK33 PLK4 MAP3K9 LYN STK3 STK35 CAMK4 MAK NEK1 CILK1 LATS1 PIM1 PIK3CB WEE1 NEK4 STK24 PIK3CD EPHA3 PIP5K1A CDK17 TNIK IKBKE IKBKB TESK1 EPHA4 CDK14 STK38L RET CSNK1A1 RIPK2 CSNK1G1 TGFBR1 GSK3A MYO3B CDK11A STK36 MAPK9 PDPK1 CIT CHEK2 NEK2 NLK FRK MAP2K5 CAMK2B TNK1 PKMYT1 PRKCE MAP4K5 MAPKAPK5 SYK SBK1 GSK3B BRSK1 MAP4K1 LIMK1 BMP2K LRRK2 ACVRL1 DSTYK FLT1 STK25 CDK2 CAMKK1 PTK2B NEK6 CSF1R TRPM6 MAP3K13 RIOK3 LATS2 MYO3A RIPK4 ULK3 EIF2AK2 MYLK MAP4K2 FGFR4 FES ERN1 MAPKAPK2 PIK3C2B PIK3C2G CDK18 CDC42BPA MAPK8 CAMK2A CDK8 CDKL5 IRAK3 FGFR3 EPHB1 TXK EPHB6 PRKG2 MAPK7 RAF1 NEK5 STK32B ERBB2 CDKL2 CLK3 DDR1 TNNI3K MKNK2 CDKL3 PKN1 TGFBR2 MAPK3 EPHB2 PRKCQ RIOK1 CDK9 DMPK MARK1 HIPK3 CDC42BPG SIK3 MAP3K2 OSR1 GRK4 EPHA5 SIK2 MAP3K5 BMPR1B MAP3K19 CSNK2A1 DYRK1B MKNK1 COQ8B NUAK1 PTK6 LTK NEK9 IRAK4 DAPK2 FLT3 FGFR1 PI4KB PAK6 MAP2K1 WEE2 ABL2 CLK2 AKT2 NUAK2 CDK15 EIF2AK1 PDGFRB MAP4K4 STK10 ZAP70 CDK3 TAOK1 ULK1 CASK MST1R FLT4 SRPK1 DAPK1

Column: NIHMS268846-supplement-5.xls-ActivX-hPBMC-profiling-ActivX-hPBMC-profiling
Caption: Biosciences, San Diego, CA15. This analysis revealed that LRRK2-IN-1 possessed a selective profile (see **Supplementary Dataset**)
Genes (113): CDK17 VRK2 CDK12 SRC LRRK2 STK24 PI4KB PIK3CD MAP3K2 ATM NEK7 GRK6 CDK9 MAP3K4 SMG1 SIK3 GSK3B IRAK1 LYN DGKA GSK3A MAP2K1 MST1 TLK2 IRAK3 CDK16 MAP4K1 MAP4K5 TBK1 GCK PIP4K2C BTK JAK1 PIK3CB RIPK3 GRK2 PIK3CG MTOR HCK STK38L NEK1 PIK3C3 ERN1 CDK11A MAP3K1 ROCK1 FYN ATR MARK3 IGF1R PAN3 SLK PKD2 MAP2K3 CLK3 LCK SGK3 ULK3 STK26 CSNK1A1 SYK MAPKAPK2 MAP2K5 PRKDC TLK1 EIF2AK2 MAP2K4 MAP3K3 FER MAP3K5 MYLK CDK14 CHEK2 PTK2 NEK9 PKN1 FGR TAOK2 STK3 MAP2K6 FES MAPK9 OSR1 ILK ZAP70 TP53RK PIKFYVE LATS1 STK10 STK11 MAP3K20 MAPKAPK3 MAP3K11 MARK2 BRAF CSK LATS2 CDK2 ITPK1 MAST3 TNK2 PIK3CA MLKL MAP3K6 PRKAA1 IRAK4 PAK2 PIP4K2A PIK3C2B NEK3 PTK2B AKT1 CDK5

Column: NIHMS268846-supplement-5.xls-ActivX-brain-profiling-ActivX-brain-profiling
Caption: Biosciences, San Diego, CA15. This analysis revealed that LRRK2-IN-1 possessed a selective profile (see **Supplementary Dataset**)
Genes (110): PIKFYVE MAP3K5 TAOK2 LYN PI4KB GSK3B INSR MARK3 PIK3CB ATR BRAF MARK4 SLK PKD1 CIT CDK2 ILK PIK3CA PI4KA MAP2K7 ITPKA MAP4K5 GSK3A NEK7 LIMK1 STK38L CDK17 MLKL MAP2K6 MAP2K1 CDK20 PIP4K2B PTK2 PIP5K1C PIK3C3 SMG1 SNRK PIP4K2C GCK CDK7 SGK3 AKT1 MAST4 TNK2 SGK2 NIM1K MERTK ULK3 MARK2 NTRK2 FES PIP4K2A MYLK MAP3K4 DCLK1 NEK1 PDK1 STK24 OSR1 CASK FYN ITPK1 BRSK2 MAP3K2 MAPK9 MAP3K9 MAPK10 CDK14 CDK5 CSNK1A1 PRKAA2 NTRK3 STK11 STK25 IGF1R NEK9 NEK4 MAST3 NEK8 CDK9 EGFR PRKAA1 EIF2AK2 PTK2B CSK SRC AXL GRK3 MAK IRAK4 SIK3 TBK1 STK10 MAP3K11 MAP2K4 STK3 MAP3K20 CDK16 CAMKV PNCK MARK1 MAP3K10 MAP2K2 LRRK2 FER CDK11A ROCK1 MST1 SYK STK32C

Column: NIHMS268846-supplement-5.xls-Dundee-profiling-Dundee_profiling
Caption: Biosciences, San Diego, CA15. This analysis revealed that LRRK2-IN-1 possessed a selective profile (see **Supplementary Dataset**)
Genes (69): SYK RPS6KB1 TTK MARK4 BRSK2 PIM2 RPS6KA5 RPS6KA3 MAPK1 STK11 MAP3K9 MKNK1 MAPK3 INSRR PDK1 ERBB4 CAMK1 JAK2 HIPK2 PKD1 DYRK1A MINK1 MAP2K1 MAPK15 SGK1 DYRK3 RIPK2 HIPK1 PHKA2 STK26 INSR MKNK2 MELK PLK1 MARK3 MAPKAPK3 MAPK10 GCK MAP3K1 BTK SRPK1 PIM3 MAPK9 MARK1 NEK6 MAP3K11 BRSK1 PAK4 DAPK1 PIM1 YES1 STK3 MARK2 MAPKAPK5 NUAK1 PAK6 CLK2 TBK1 IRAK4 RPS6KA1 PKN2 PAK5 CHEK1 PAK2 CHEK2 DYRK2 MAPK8 HIPK3 CSK
